Source: Rummagene, which extracts columns of genes from supplementary tables. Genes are given as human symbols even where the study used another organism, and not in the table's order.

Genes (271): SLC35B3, ENOX1, TAS1R2, FYB1, LZTS3, ELK4, ARL6IP6, TMC2, SIGLEC12, TBX3, HERC1, PNMA5, MC3R, TLR6, DNAJC21, ITGA4, KRT19, PATL2, SENP6, CAPZA1, SCN1A, HOXC10, ADGRF3, MOB3B, GUCY1A2, SAP130, TFE3, PTPRF, ZNF331, ELOVL7, GLDC, DNAI3, EFCAB5, FLNA, PJA2, WDFY4, GCC2, MGAM, FCRL6, SLC25A21, THNSL2, NBEA, TAF4B, ABCC8, SPMAP2, CAMK4, SLC26A4, FMN2, ACSL1, DNAH2, U2AF2, WASHC4, SOX1, ERBB2, PGBD4, PLAT, RAB41, WDR1, CAMK2B, DRC9, GGCX, RNF214, TGIF1, PPP1R3A, STAG1, COL6A5, RIN2, FGF14, MAGEE2, RBMXL3, ZNF441, SRBD1, CFAP96, AIFM1, HMGN5, TULP4, PHF21B, MUC17, PROSER3, CACNA2D1, CLCN4, OCIAD1, MPRIP, CHD9, OR2B11, CDH10, BCS1L, GABRB1, WDR74, SLCO1A2, GABRA2, STXBP5, CDK5RAP2, GDI1, STMN2, SIAH3, C4orf17, REV3L, CPAMD8, ANKAR, PRKG2, OR2G3, BTBD3, FASTKD4, DNAH11, CSMD1, ZNF577, ARID2, ROBO1, MKI67, GABRG3, ZNF418, ADARB2, NSD1, CREB3L1, BDKRB2, RGS20, GRM1, GUF1, ATP2B3, SLC45A2, PCDHGA7, PKD1, CTPS2, TDRD9, ZBTB47, KCNA2, LCT, AKAP6, KCNV1, RANBP2, MAP3K1, WWC3, SLC61A1, ZNF800, ABCA13, SCAND3, NCAM1, ARHGAP33, TRIM55, COLEC12, C12orf42, C5AR2, SMYD5, CALD1, FAT4, CAPN12, TRMT2B, COL3A1, FLG2, MYO9B, SRSF4, ZNF423, ZNF606, UGT2A1, CFAP97, SLC22A31, ZNF267, SYCE2, ARHGEF11, TBCC, WNK4, TIPARP, PDE5A, ZNF808, PCDH10, PER2, SAXO5, CDC37L1, SLITRK5, ZNF175, TRIM7, ASH2L, ZDBF2, ZNF28, ADGRG4, NECTIN4, TTLL11, BIRC6, LRP2, IFT22, SPG11, PKHD1L1, ZNF529, FMN1, SEL1L3, VGF, BLK, FCN2, SYT15, RAB11FIP1, NFATC1, TRANK1, FAM76B, KIF16B, SMARCA4, KCNN2, TMEM106A, DOCK7, TRMT10A, ECSIT, BAZ2A, TENM4, OR8H3, DLEC1, NEO1, GATB, ID2, TBX21, SMAD4, GADD45B, NFKBIZ, ITSN1, LUM, SOX11, WAC, THG1L, LRRC27, SHQ1, CA10, MICALL2, ITPKC, TMEM150C, BLM, MS4A15, PTPRT, KIF1B, WIF1, SUPT20H, LGI2, TMC5, PRKAA1, GLRA2, PRKAR1A, ITGA1, MAP3K13, MYO5B, ST8SIA4, CRNN, PTPRN2, MYH3, PWWP2A, C3, ALPK2, FAAP20, GPR101, RHOD, ITGA11, PAX4, GRIA2, MED1, KDM4A, QDPR, AHNAK2, KMT2C, FAM186B, RGS7, UBE3B, CACNA1S, FRMD5, LRRK2, CNGB3, ULK2, HELZ, USP6, TP53, CASK, RYR3, PPP2R5D, SMAD1, MELTF
Column: mmc1.docx-1-Gene

Genes (8): ACTB, DICER1, MAGEH1, ZNF24, SP1, FABP5, YY1, AXL
Column: mmc1.docx-4-Gene

Paper: PMC13729714
